Paper: PMC12372879
Gene lists read by software from the paper's tables and supplementary files (Rummagene). Names were converted to human gene symbols, whatever the organism studied; row order is not kept.

Column: sciadv.adx5687_sm.pdf-1-CD8; sciadv.adx5687_sm.pdf-182-CDCD4_4
Genes (7): CD44, CD5, CXCR3, IL2RB, IL7R, ITGAE, SELL
